Paper: PMC7279607
Gene lists read by software from the paper's tables and supplementary files (Rummagene). Names were converted to human gene symbols, whatever the organism studied; row order is not kept.

Column: pntd.0007980.s012.xlsx-Sheet1-Gene
Caption: **S8 Table**  Protein-drug interaction pairs from DrugBank.(XLSX)  Click here for additional data file
Genes (196): A1BG ABCC8 ACACB ACE ACO2 ACSL1 ADA AHSG ALAD ALDH18A1 ALDH2 ANXA1 APOD ATP1A1 ATP1A2 ATP2A2 ATP5F1C AZGP1 B2M BCKDK BDH1 C1QA C1QB C4BPA C5 C8B C9 CA13 CAMK2A CANX CASP1 CASP8 CAST CCL8 CD274 CD44 CKMT2 CLU CP CPQ CPT2 CSNK1A1 CSNK1E CTNNB1 CTSH CTSL CTSS CYBB CYCS DCLK1 DPYD DPYSL2 DSP DYRK1B EGFR ENPEP EPHB4 FCER1G FCGR2B FLNA GCAT GCDH GJA1 GLIPR2 GM2A GMPS GSK3B GSTA1 GSTK1 HADHA HEXB HNRNPD HPRT1 HSP90AB1 HSPA4 HSPB1 HSPG2 ICAM1 IDH3A IDH3G IKBKB ITGA5 ITGAL ITIH3 IVD KCNJ3 LGALS3 LGALS9 LIMK1 LPL LRG1 MAN2A1 MAOB MAP1A MAP2K2 MAP4 MAP4K4 MAPK10 MAPK14 MAPK3 MAPK9 MAPKAPK3 MAPT MARK1 MARK2 MCCC1 ME2 MIF MKNK1 MMUT MTOR MTR MYH9 MYLK MYLK3 NAGA NCF2 NDUFA11 NDUFB7 NDUFS4 NDUFS5 NDUFS7 NDUFS8 P2RX4 PAM PCCB PCYT1A PDHA1 PGAM1 PGAM2 PGLYRP2 PML PNPO PON1 PRKAA1 PRKAB1 PRKAB2 PRKAR1A PRKAR2A PRKCA PRKCB PSMB10 PSMB5 PSMB6 PSMB8 PSME1 PTK2B PVR PYGB RBP1 RNASE4 RYR2 S100A1 S100A10 S100A4 SCLY SCN4B SCN5A SCPEP1 SDHD SEPSECS SERPINB9 SERPING1 SFPQ SIGLEC1 SLC12A2 SLC16A1 SLC25A22 SLC25A4 SLC25A5 SLC29A1 SLK SNX3 SOAT1 SPTBN1 SUCLA2 SUCLG1 SYTL4 TAGLN2 TFRC TGM2 TNIK TNNI3 TPD52L2 UBR4 UCHL1 UGDH UPP1 UQCRC2 UQCRH UQCRQ VCAM1 VDAC2 VIM WARS1 XDH
